Paper: PMC7852144
Source: Rummagene, which extracts columns of genes from supplementary tables. Genes are given as human symbols even where the study used another organism, and not in the table's order.

Column: 12868_2021_Article_608.nxml--Cytokine_chemokine
Caption: [plasma]/[CSF] of significant cytokines for group discrimination (Table 3) are presented. Similarly, in Table **6**  Physiological quotients between [saliva]/[plasma] and [plasma]/[CSF] of inflammatory proteins important for VASPIPatientsIL-17DIL-17FIL-3IL-17E-IL-25IL-31IL-17BIL-23IL-33ENA-78VEGF-AIL-7GM-CSFI-309GRO-alphaIL-17A-FMIP-5MCP-2FractalkineIL-6
Genes (11): CCL1, CCL15, CCL8, CXCL5, IL17B, IL17D, IL17F, IL3, IL31, IL6, IL7
